Source: Rummagene, which extracts columns of genes from supplementary tables. Genes are given as human symbols even where the study used another organism, and not in the table's order.

Genes (5): AGA, ATM, GAA, MPG, TSHZ1
Column: 20030495.nxml--V
Caption: additions at V-D-J junctions (47, 48). We analyzed the N-sequence diversity at V-D-J junctions (**Table I**)  N Sequence Insertion at VH-D-JH Junctions of Rearranged J558 Family Genes from GC B Cells in A/J and A/WySnJ MiceCGAGGGGACTTCCAGTGGTGTCCTATGTGGATGTTCGTACACGGTGAC

Genes (7): ACACA, AGT, CTSG, GGT1, GLS, GLYAT, TBXT
Column: 20030495.nxml--N_P_1

Paper: PMC2194236
